Paper: PMC7199517
Gene lists read by software from the paper's tables and supplementary files (Rummagene). Names were converted to human gene symbols, whatever the organism studied; row order is not kept.

Column: Data_Sheet_1.xlsx-SupplementaryTable_05-Unnamed_13
Caption: of the 3rd vaccination, 3 days after 3rd vaccination, and 5 days after challenge (**Supplementary Table 9**)  Area under the receiver operating characteristic curves (ROC AUC) for discriminating protected from non-protected recipients of RRR and alternative regimen RTS,S vaccinations using MX2/GPR183 fold-changes measured at alternative time points. Shown are ROC AUCs for time points that were assessed in more than one independent study. ROC AUC values in bold indicate moderate discrimination (ROC AUC > 0.65); ROC AUC values in red indicate anti-prediction (discrimination in the wrong direction; ROC AUC <0.5). Measurements of MX2/GPR183 fold-changes at the time points highlighted in yellow achieve nominally significant discrimination for at least two RRR regimen RTS,S cohorts  Click here for additional data file
Genes (67): ANKRD27, AP4E1, BICD1, C10orf88, C9orf85, CASD1, CEP20, CILK1, CLIP4, CMTR1, CUTC, DENND3, DOK3, ELF4, HDAC2, HEATR5B, HIBADH, HPS6, INTS1, KBTBD3, LANCL1, LMBRD1, MARCHF3, METAP1, MINDY2, MIS12, MOV10, N4BP1, NBEAL2, NNT, PCMTD2, PDXK, POR, PRKAB1, PRKACB, PSMA7, PTGDR, PTRH2, RBM23, RC3H1, RCBTB1, RDH10, S100PBP, SAMD4B, SDC3, SH3GL1, SHPRH, SLC1A4, SLC35B4, SLC43A2, SMARCA2, SOCS5, SRA1, SREBF1, SRPRA, STAT5A, TMEM245, TNFRSF10B, TOP1, TRIM26, TRMT61B, TSPAN3, UST, VAMP4, ZFP14, ZNF75D, ZNFX1

Column: Data_Sheet_1.xlsx-SupplementaryTable_07-Unnamed_2
Genes (314): ACTL6A, ADAR, ADM, ANKRD46, APOL6, AQP9, ARMC1, ATF7IP2, ATP5ME, ATP5PF, ATP8B2, AXIN2, BACH2, BANK1, BATF2, BCAS4, BCL11A, BCL11B, BCL2, BEST1, BST2, BTAF1, BTLA, CAMP, CASP1, CASP4, CASP5, CASP7, CBLB, CCL2, CCL8, CCNT2, CCR1, CCRL2, CD19, CD2, CD247, CD27, CD274, CD33, CD3D, CD3G, CD40, CD5, CD6, CD72, CD74, CD79A, CD96, CEACAM6, CEACAM8, CLDN23, CLEC2D, CLK1, CLK4, CLYBL, CMPK2, CR2, CREB5, CSF3R, CTNNA1, CTSG, CTSS, CXCL10, CXCL16, CYBA, DEFA4, DENND3, DENND5B, DHX58, DMXL2, DPYD, DRAM1, DUSP6, DYRK2, DYSF, E2F5, EBF1, EEIG1, EIF2AK2, EPHX2, EPSTI1, ETS1, ETV7, FAS, FBXO6, FCER1G, FCER2, FCN1, FCRL2, FCRLA, FFAR2, FGL2, FPR1, FPR2, GAB2, GAL3ST4, GBP1, GBP2, GBP3, GBP4, GBP5, GCH1, GLB1, GNB4, GNS, GRN, HCK, HERC5, HERC6, HK3, HOOK1, IDH1, IDO1, IFI16, IFI27, IFI35, IFI44, IFI44L, IFIH1, IFIT1, IFIT2, IFIT3, IFIT5, IFNGR2, IGSF6, IL13RA1, IL15, IL15RA, IL17RA, IL1B, IL7R, IRF1, IRF7, ISG15, ITK, KCNJ2, KLF12, KLHL14, KLHL3, KLRD1, LAMP3, LANCL1, LAP3, LCP2, LEF1, LGALS3BP, LHFPL2, LIN7A, LRRK2, LRRN3, LTBR, LTF, LY6E, LY9, LYN, LYSMD2, MAL, MAN1C1, MED23, MNDA, MOV10, MPEG1, MS4A1, MT2A, MTHFD2, MTR, MVP, MX1, MX2, MXD1, MYD88, MYOF, NBN, NCF2, NCF4, NDUFA1, NDUFA8, NDUFB2, NELL2, NIBAN3, NIF3L1, NINJ1, NLRC3, NLRC4, NMI, NMT2, NPC2, NUB1, NUP37, OAS1, OAS2, OAS3, OASL, OCIAD2, OSBPL10, OXNAD1, P2RY13, PAK1, PARP12, PARP14, PARP9, PHF11, PILRA, PKIA, PLA2G7, PLAUR, PLBD1, PLEKHA1, PLSCR1, PML, PMS1, PNOC, PREPL, PRKCD, PRKCQ, PRRG4, PSMB8, PSME1, PTBP2, PYGL, QPCT, RAB31, RAB32, RASGRP1, RBCK1, RHBDF2, RIGI, RLIG1, RNF213, RPL22, RPL36, RPL4, RPL5, RPS3, RSAD2, RTP4, S100A11, SAMD9, SAMD9L, SCARF1, SCO2, SCPEP1, SECTM1, SEPTIN4, SERPINA1, SERPING1, SH3YL1, SIDT1, SIGLEC1, SIGLEC9, SIRPA, SKAP1, SLAIN1, SLAMF7, SLC15A3, SLC16A10, SLC25A28, SLC39A10, SLC7A6, SLC7A7, SOD2, SORT1, SP100, SP110, STAT1, STAT2, STMN3, STX3, TANK, TAPBP, TBC1D4, TCEA3, TCF7, TCL1A, TCN2, TDRD7, TENT5A, THEMIS, TLR2, TLR4, TLR7, TLR8, TNFAIP2, TNFAIP6, TNFRSF25, TNFSF10, TNFSF13B, TNS3, TOMM7, TOR1B, TRAFD1, TRIM21, TRIM25, TTC3, TXK, TYMP, TYROBP, UBASH3A, UBE2L6, UQCRQ, VAMP5, VPREB3, WARS1, WAS, WWP1, ZAP70, ZDHHC17, ZMYND11, ZNF30, ZNF550, ZNF84, ZNFX1, ZZZ3

Column: Data_Sheet_1.xlsx-SupplementaryTable_08-Unnamed_1
Genes (88): ACTL6A, ADAR, ANKRD46, ATF7IP2, ATP5ME, ATP8B2, AXIN2, BANK1, CASP4, CBLB, CCNT2, CCR1, CD247, CLK4, CLYBL, CTSS, DENND3, DRAM1, DYSF, E2F5, EIF2AK2, ETS1, ETV7, FBXO6, FCER1G, FPR1, IFI35, IL15RA, KLHL3, LAMP3, LANCL1, LEF1, LGALS3BP, LTF, MAN1C1, MOV10, MX1, MX2, MYD88, NDUFA1, NIF3L1, NUB1, NUP37, OASL, OSBPL10, OXNAD1, PAK1, PARP12, PARP9, PKIA, PLEKHA1, PML, PMS1, PREPL, PRKCD, PRKCQ, PSME1, PTBP2, RBCK1, RHBDF2, RIGI, RPL22, S100A11, SCO2, SEPTIN4, SLAIN1, SLC16A10, SLC39A10, SLC7A6, SORT1, SP100, SP110, STAT2, TBC1D4, THEMIS, TLR2, TLR8, TNS3, TRIM21, TXK, TYMP, UBE2L6, WWP1, ZMYND11, ZNF550, ZNF84, ZNFX1, ZZZ3
